Paper: PMC12658207
Gene lists read by software from the paper's tables and supplementary files (Rummagene). Names were converted to human gene symbols, whatever the organism studied; row order is not kept.

Column: 41598_2025_Article_26042.nxml-Table_1-Gene
Genes (11): RPS17, CLDN1, CLDN3, SOD2, RPLP0, GPER1, SOD1, CLDN4, PARP1, GAPDH, XRCC1
